Paper: PMC3061553
Source: Rummagene, which extracts columns of genes from supplementary tables. Genes are given as human symbols even where the study used another organism, and not in the table's order.

Column: v1.xml-Table_1-Antibody1
Genes (7): HDAC6 SLC1A2 HDAC3 APC SLC1A3 HDAC4 GFAP
